Paper: PMC9544038
Gene lists read by software from the paper's tables and supplementary files (Rummagene). Names were converted to human gene symbols, whatever the organism studied; row order is not kept.

Column: AJMG-188-2642-s001.docx-2-Gene
Caption: details are provided in the Supplement, including an example evaluation of PDR in Table **S1**  Appendix S1: Supporting Information  Click here for additional data file
Genes (57): TCOF1, JAG1, ASS1, TP63, SLC16A2, SLC2A1, ADSL, QDPR, FH, OCRL, ATP7B, SRD5A2, ADA, TTR, BTD, PNPO, VPS13B, DMD, CHM, GCDH, PAX6, COL3A1, TWIST1, DHCR7, CHD7, HMBS, L1CAM, ALDH7A1, MMUT, TBX5, AR, CBS, ATP7A, FBN1, ARG1, GLA, SLC22A5, ARSA, PKHD1, PTS, FAH, ACADM, ALDH5A1, PYGM, ABCD1, OAT, MVK, RYR1, PLOD1, NAGLU, CPT2, SCN1A, HEXA, GLI3, SGSH, PAH, MECP2
